Gene lists read by software from the paper's tables and supplementary files (Rummagene). Names were converted to human gene symbols, whatever the organism studied; row order is not kept.

Genes (37): AKR1C4, ANGPTL3, APOA1, CAPN3, CETP, CILP2, CTF1, CYP26A1, FRMD5, FTO, GALNT2, GCKR, INSR, IRS1, JMJD1C, KLHL8, LIPC, LPL, LRP1, LRPAP1, MAP3K1, MET, MLXIPL, MPP3, MSL2, NAT2, PDXDC1, PEPD, PINX1, PLA2G6, PLTP, RSPO3, TIMD4, TRIB1, TYW1B, VEGFA, ZNF664
Column: v1.xml-Table_4-Unnamed_1

Paper: PMC6377260
